Paper: PMC6531290
Gene lists read by software from the paper's tables and supplementary files (Rummagene). Names were converted to human gene symbols, whatever the organism studied; row order is not kept.

Column: v1.xml-Table_2-Gene
Genes (13): AMPH, CACNB2, CTDP1, EGFR, FHL5, HDAC4, IGF1R, ITPR1, MAPKAPK2, PLCB1, PLD2, PRKCA, TGFBR2
